Paper: PMC10049738
Source: Rummagene, which extracts columns of genes from supplementary tables. Genes are given as human symbols even where the study used another organism, and not in the table's order.

Column: ijms-24-05148.nxml--Transcript_ID
Caption: of proteins responsible for the functioning of the proteasome is also of great interest (**Table 2**)  DEGs involved in the process of proteasome in PARP1-KO cells vs. WT cellsENSG00000100567ENSG00000173692ENSG00000161057ENSG00000165916ENSG00000008018ENSG00000092010ENSG00000041357ENSG00000101182ENSG00000100911ENSG00000129084ENSG00000175166ENSG00000143106ENSG00000125818ENSG00000126067ENSG00000108671ENSG00000136930ENSG00000240065ENSG00000132963ENSG00000185627ENSG00000204264ENSG00000127922ENSG00000103035ENSG00000277791ENSG00000142507ENSG00000108344ENSG00000100804ENSG00000159352ENSG00000115233ENSG00000159377ENSG00000100764ENSG00000130706ENSG00000131467ENSG00000087191
Genes (33): ADRM1, POMP, PSMA1, PSMA3, PSMA4, PSMA5, PSMA7, PSMB1, PSMB2, PSMB3, PSMB4, PSMB5, PSMB6, PSMB7, PSMB8, PSMB9, PSMC1, PSMC2, PSMC3, PSMC5, PSMD1, PSMD11, PSMD13, PSMD14, PSMD2, PSMD3, PSMD4, PSMD7, PSME1, PSME2, PSME3, PSMF1, SEM1
